Paper: PMC3547188
Gene lists read by software from the paper's tables and supplementary files (Rummagene). Names were converted to human gene symbols, whatever the organism studied; row order is not kept.

Column: npp2012191a.nxml--Gene
Caption: each gene in patients who did not respond to treatment vs patients who did (**Table 2**)  Expression Levels of Genes Belonging to GR Functionality (FKBP-4, FKBP-5, and GR), Inflammation (IL-1α, IL-1β, IL-4, IL-6, IL-7, IL-8, IL-10, TNF-α, and MIF), and Neuroplasticity (BDNF, p11, and VGF) in Non-Responder and Responder PatientsFKBP-4FKBP-5GRT0IL-1αIL-1βIL-4IL-6IL-7IL-8IL-10TNF-αMIFBDNFp11VGF
Genes (8): IL7, VGF, IL10, EXOSC6, IL6, BDNF, MIF, IL4
